Gene lists read by software from the paper's tables and supplementary files (Rummagene). Names were converted to human gene symbols, whatever the organism studied; row order is not kept.

Genes (5): CASZ1, DYM, TXLNA, VSX1, WTIP
Column: 12864_2025_Article_11262.nxml-Table_4-Gene

Paper: PMC11755845
